Gene lists read by software from the paper's tables and supplementary files (Rummagene). Names were converted to human gene symbols, whatever the organism studied; row order is not kept.

Genes (411): ACAP1, ADGRE5, ADM, AHCY, ALDOA, ALOX5AP, ANKRD12, ANXA2, ANXA3, APOL1, AREG, ARF6, ARHGDIB, ARID5A, ARID5B, ARL4C, ATP5MC1, ATP5MC3, B2M, BATF, BIRC3, BST2, BTG1, C11orf96, C12orf75, C19orf33, C1orf56, CA2, CALM1, CALML3, CARD16, CAV1, CCL18, CCL20, CCL3L3, CCL4, CCL4L2, CCL5, CCNH, CCT5, CD151, CD2, CD27, CD37, CD3D, CD3E, CD3G, CD48, CD52, CD53, CD55, CD59, CD69, CD7, CD83, CD8A, CD8B, CD9, CD96, CDC20, CDKN1B, CEBPB, CELF2, CENPW, CFAP251, CFD, CFH, CIRBP, CKLF, CKS1B, CLDN7, CLDND1, CLEC2B, CLEC2D, CLU, CMC1, CNOT6L, COL17A1, COMMD6, CORO1A, CREM, CRIP1, CSRNP1, CST7, CSTA, CSTB, CTSC, CTSW, CXCL10, CXCL11, CXCL13, CXCL14, CXCL2, CYBA, CYC1, CYTIP, DAZAP2, DCN, DDIT4, DDX24, DDX5, DMKN, DNAJA1, DNAJB1, DSP, DST, DUSP10, DUSP2, DUSP4, DUSP5, EBNA1BP2, EGR1, EIF1, EIF1B, EIF2S2, EIF4EBP1, EIF6, ELF1, EML4, ENO1, EVI2A, EVI2B, EVL, EZR, F3, FABP5, FAM107B, FAM133B, FAM177A1, FGFBP1, FKBP2, FOSL2, FST, FTH1, FXYD3, FYB1, FYN, GAPDH, GJB2, GLIPR1, GMFG, GNLY, GPBP1, GPR183, GPR65, GPSM3, GSPT1, GSTK1, GSTP1, GTF2B, GYPC, GZMA, GZMB, GZMH, GZMK, H2AZ1, H3-3B, HCST, HERPUD1, HLA-A, HLA-B, HLA-DPB1, HLA-DRB5, HLA-E, HMGB2, HRAS, HSP90B1, HSPB1, ICAM3, ID2, ID3, IDI1, IFI27, IFITM2, IFITM3, IGFBP6, IL1B, IL20RB, IL2RG, IL32, IL7R, IRF1, ISG20, ITGA6, ITM2A, JCHAIN, JMJD6, JUN, JUNB, JUND, JUP, KDM6B, KLRD1, KMT2E, KRT14, KRT16, KRT17, KRT18, KRT19, KRT5, KRT6A, KRT6B, KRT6C, KRT8, KRTDAP, LAG3, LAMB3, LAMC2, LAPTM5, LCK, LCP1, LDHA, LDLRAD4, LEPROTL1, LIMD2, LITAF, LSP1, LTB, LY6D, LY6E, LYPD3, MAL2, MCL1, MGAT4A, MGST1, MMP2, MMP7, MT-ND3, MT1E, MT1M, MT1X, MT2A, MYDGF, MZB1, NAMPT, NCOR2, NDRG1, NDUFB9, NKG7, NME1, NOP53, NR3C1, NR4A2, P3H2, P4HB, PA2G4, PBXIP1, PCLAF, PDCD4, PDCL3, PDE4B, PDLIM1, PDLIM4, PERP, PFDN5, PI3, PIK3IP1, PIK3R1, PKM, PKP1, PKP3, PMAIP1, PNRC1, PPP1CB, PPP1R14B, PPP1R2, PRDX4, PRDX5, PRF1, PRXL2A, PSMB7, PSME1, PTGER4, PTHLH, PTMA, PTPN7, PTPRC, RAN, RAP1A, RBM8A, RBP1, RGCC, RGS1, RGS2, RHOD, RHOH, RNF139, RPL10, RPL13, RPL13A, RPL14, RPL15, RPL17, RPL21, RPL23A, RPL27A, RPL28, RPL31, RPL32, RPL34, RPL36AL, RPL39, RPL41, RPS15A, RPS19, RPS25, RPS26, RPS27, RPS29, RPS3A, RPS4X, RRAD, RSRP1, RUNX3, S100A11, S100A14, S100A16, S100A2, S100A4, S100A7, S100A8, S100A9, SAA1, SAMSN1, SARAF, SDC1, SDC4, SDCBP, SELENOK, SEPTIN1, SERINC2, SERPINB3, SERPINB5, SERPINB9, SERPING1, SERTAD1, SFN, SH2D2A, SH3BGRL3, SKIL, SLA, SLC25A5, SLC2A1, SLC2A3, SLPI, SMAP2, SOCS1, SOD3, SPINT2, SPOCK2, SPP1, SPRR1B, SRGN, SRSF5, SRSF7, SSR3, SSR4, STK17A, STK17B, STK4, SYAP1, SYTL3, TACSTD2, TANK, TBCC, TENT5C, TERF2IP, TGIF1, TIGIT, TIMM13, TK1, TM4SF1, TMA7, TMSB4X, TNFAIP3, TNFRSF18, TNFRSF1B, TNFSF10, TOB1, TOMM7, TRAT1, TRIM29, TSC22D3, TSPO, TSPYL2, TUBA1B, TUBA1C, TUBA4A, TUBB, TUBB6, TXN, TXNDC17, TYMP, UBB, UBC, UBE2B, UBE2C, VAMP2, VDAC2, VPS37B, WARS1, WFDC2, WIPF1, WTAP, XBP1, YPEL5, ZC3HAV1, ZEB2, ZFP36, ZFP36L2, ZNF331
Column: 40001_2025_2830_MOESM4_ESM.xlsx-Table_S1-CXCR4

Genes (17): A2ML1, ASPN, COL11A1, COL1A1, COL1A2, COL3A1, COL6A3, DSG1, FBN1, KRT6C, LRRC15, LYZ, MXRA5, SFRP2, SFRP4, THBS2, VCAN
Column: 40001_2025_2830_MOESM4_ESM.xlsx-Table_S2-HSPG2

Paper: PMC12224840
